Paper: PMC9797568
Gene lists read by software from the paper's tables and supplementary files (Rummagene). Names were converted to human gene symbols, whatever the organism studied; row order is not kept.

Column: 41598_2022_Article_26843.nxml--Cluster
Caption: proven to be crucial in unraveling novel molecular mechanisms associated with gene regulation91, stress tolerance9**2**  List of genes that were used as nodes in the multi-omics modelC3C6C12C2C4C8C10C9C42
Genes (7): C12orf57 C2 C3 C4A C6 C9 CDK5RAP1
